Paper: PMC4907059
Gene lists read by software from the paper's tables and supplementary files (Rummagene). Names were converted to human gene symbols, whatever the organism studied; row order is not kept.

Column: CJP2-2-093-s002.docx-2-Gene
Caption: Supplemental Table 1. Multiple hypothesis testing for differential miRNA expression in various histopathological categories Supplemental Table 2. Genes targeted by next‐generation sequencing and number of PCR amplicons Supplemental Table 3. Benign specimens negative by the ThyraMIR test and by the 17‐mutation panel but positive by targeted next‐generation sequencing  Click here for additional data file
Genes (10): AKT1, APC, GNAS, EIF1AX, ALK, CTNNB1, CDKN2A, HRAS, BRAF, EGFR

Column: CJP2-2-093-s002.docx-2-Gene_1
Genes (10): NRAS, TSHR, RET, IDH1, PTEN, TP53, MET, KRAS, PIK3CA, SMAD4
